Paper: PMC5923456
Gene lists read by software from the paper's tables and supplementary files (Rummagene). Names were converted to human gene symbols, whatever the organism studied; row order is not kept.

Column: viruses-10-00162.nxml--Gene_Name
Caption: and extension at 72 °C for 15 s. The primers for eight target genes (**Table 1**)  Primer sequences used for qPCRTRIM25SOSC2RSAD2APOA1TXNEF1AXBP1HPRT1GAPDH
Genes (7): APOA1, GAPDH, HPRT1, RSAD2, TRIM25, TXN, XBP1
